Paper: PMC4323055
Gene lists read by software from the paper's tables and supplementary files (Rummagene). Names were converted to human gene symbols, whatever the organism studied; row order is not kept.

Column: 12862_2015_279_MOESM1_ESM.xlsx-P_bachei_comparison-Best_Annotation_Moroz_et_al_2014
Genes (6): ADAT2, ADAT3, ADARB1, ADARB2, ADAR, ADAT1
